Paper: PMC11828915
Source: Rummagene, which extracts columns of genes from supplementary tables. Genes are given as human symbols even where the study used another organism, and not in the table's order.

Column: 41467_2025_56827_MOESM6_ESM.xlsx-Figure_2-Unnamed_1
Genes (12): ABL1 BCL2 BCL2L1 EGFR ERBB2 FGFR2 FGFR3 IGF1R JAK2 MDM2 MET TNKS2

Column: 41467_2025_56827_MOESM6_ESM.xlsx-Figure_2-Figure_2B
Genes (10): BCL2 BCL2L1 BMPR1A CTTN CYSTM1 FBXL6 HMGXB4 PIP4K2C SYPL2 TNFRSF12A

Column: 41467_2025_56827_MOESM6_ESM.xlsx-Figure_3-Unnamed_43; 41467_2025_56827_MOESM6_ESM.xlsx-Figure_3-Unnamed_56
Genes (404): ABHD11 ABHD17A ACSL3 ACTB ACTG1 ACTR3 ADAR ADAT2 ADRM1 AGAP6 AK4 AKR1B15 AKTIP ANAPC13 ANKRD49 ARFRP1 ARHGAP11A ARID2 ARMC5 ARPC3 ARPP19 ASCC3 ASPM ATF4 ATL2 BAK1 BCAP31 BCAR1 BCL2L1 BCS1L BDP1 BMPR1A BRD2 BRI3 BTAF1 C1D CA5A CBLL1 CCND1 CDAN1 CDC25B CDK12 CDK4 CENPH CENPL CEP85 CEP97 CFLAR CHCHD1 CHCHD2 CHMP3 CHMP4B CHMP5 CHMP7 CHTF8 CIAO1 CIT CMTR1 CNIH4 CNN2 CNOT1 CNOT3 CNOT7 COASY COG7 COIL COPG1 COPS3 COX11 COX5A COX6B1 COX6C COX7C COXFA4 CPSF6 CSDE1 CSNK2A1 CTR9 CTU1 CTU2 CXADR CXXC1 DCAF6 DCP2 DCTN1 DDA1 DDN DDX39B DHFR DHX33 DICER1 DIMT1 DLST DNAJB6 DNAJC9 DPY30 DR1 DRG1 DYNLL1 E2F3 E2F6 EHMT2 EIF3L EIF4E2 EIF4G1 EP400 ERVW-1 ESCO2 ESPN EXOC2 EXOC3 EXOC8 FAAP20 FAM86B2 FDX1 FECH FERMT2 FGFR1OP2 FLII FPGS FTH1 FXN GFER GGTLC1 GK GLE1 GMPS GNB1L GOLT1B GPR61 GPX4 GTF2F1 GTF2H4 HAMP HAUS2 HBS1L HIRA HMGN2 HNRNPA2B1 HNRNPA3 HOXD13 HS6ST1 HSCB IDH3A IER3IP1 IGF1R IK IL9R IMPDH1 INO80 INTS10 INTS6 IQCB1 IRS2 ITGAV ITGB5 KANSL1 KATNB1 KIF14 KLC2 KLF16 KRTAP5-1 KRTAP5-3 KTI12 LAMTOR3 LDHA LEMD2 LGALS9 LLPH LRPPRC LRR1 LRRC37A3 LSM10 LUC7L2 MARS2 MCL1 MCPH1 MCTS1 MED29 MED8 METAP1 METAP2 METTL15 MIOS MLST8 MMS19 MOCS3 MPPE1 MRPL13 MRPL17 MRPL23 MRPL24 MRPL39 MRPL48 MRPL50 MRPL53 MRPL9 MRPS10 MRPS11 MRPS12 MRPS2 MRPS21 MRPS24 MRPS27 MRPS28 MRPS5 MRPS6 MRTO4 MT1E MTRF1L MVD MYBL2 NAA25 NASP NCKAP1 NDC1 NDUFA10 NDUFA5 NDUFAF4 NDUFB9 NDUFC2 NDUFS2 NDUFS8 NFE2L2 NFKBIE NHLRC2 NOS1AP NPB NPEPPS NSMCE1 NSMCE2 NSMCE4A NT5C3A NUDCD3 NUP153 NUP88 OGDH OSTC OXA1L PCYT1A PDAP1 PDCD2 PDCD5 PDCD6 PDS5A PDZD4 PGAM4 PGD PHC1 PIN4 PITRM1 PLEKHM1 PLG PNISR PNKP POLRMT POMP POTEM POU5F1B PPIAL4G PPP1R11 PPP2CA PPP2R2A PPRC1 PRAMEF18 PRCC PRP4K PRPF39 PSAT1 PSMG1 PSTK PTP4A1 QRSL1 RAB10 RAB6A RAD51C RBM39 RBM42 RBM48 RFC1 RFK RHPN1 RICTOR RNF123 RNF145 RNF4 RNF8 RPS19BP1 RTEL1 RTTN RWDD4 SARNP SCD SDHA SDHB SEC63 SEPHS2 SERBP1 SETD5 SHOC2 SKP2 SLBP SLC25A26 SLC2A1 SLC4A7 SLC7A5 SMARCA5 SNAP23 SNIP1 SNRNP48 SOD2 SRF SRP72 SSBP3 ST3GAL1 STX5 SUCLA2 SYNCRIP TAF1A TAF4 TAF5 TAF8 TAP1 TCEAL7 THOC6 TIMM44 TIPRL TLK2 TM2D2 TMEM167A TMEM183A TMEM242 TMX2 TNNT2 TNPO1 TOE1 TOR2A TRA2B TRIM37 TRIM49D1 TRMT10C TSC22D2 TSLIG3B TSPYL5 TUBA3D TUBE1 TWF1 TXNRD1 TYMS UBA5 UBA6 UBE2N UBQLN4 UBR4 UBR5 UFC1 UFL1 UQCRB UQCRC1 UQCRQ UROD USE1 USP1 USP7 USP8 UTP23 VCL VCPIP1 VEZT VHL VOPP1 VPS33A VPS51 WBP1 WDR26 WDR36 WDR46 WDR55 WDR73 WDR74 WDR83 WNK1 WWTR1 XPO5 XPOT XRN1 YAP1 YEATS4 YME1L1 YPEL1 YPEL5 YTHDC1 YWHAE ZC3H11A ZCRB1 ZFAND5 ZFC3H1 ZFP36L2 ZNF217 ZNF236 ZNF468 ZNF91 ZNHIT1 ZRANB2

Column: 41467_2025_56827_MOESM6_ESM.xlsx-Figure_4-Figure_4D; 41467_2025_56827_MOESM6_ESM.xlsx-Figure_4-Unnamed_35
Genes (301): ABL1 ACACA ACACB ACVR1 ADORA1 ADORA2A ADORA2B ADRA2A ADRB1 AHR AKT1 AKT2 AKT3 ALK APP AR ATM ATP1A1 ATP1B1 ATR AURKA AURKB AURKC BCL2 BCL2L1 BIRC2 BIRC3 BIRC5 BLK BMPR1A BRAF BRD2 BRD4 BTK CA1 CA12 CA14 CA2 CA4 CA6 CA9 CACNA1C CAMK1D CAMK2G CCND1 CCNE1 CDC25B CDC42BPA CDK1 CDK2 CDK4 CDK6 CDK7 CDK9 CERK CHEK1 CHEK2 CHRM2 CHRM5 CHRNA7 CMPK1 CNR1 CSF1R CSNK1G3 CYP19A1 CYP1A1 CYP1B1 CYP2C8 CYP3A4 DDR1 DDR2 DHFR DHODH DMPK DNMT3B DPP4 DRD2 EGFR EIF2AK4 EIF4E EIF4G1 ENOX2 EP300 EPHA2 EPHA5 EPHB4 ERBB2 ERBB4 ESR2 EZH2 FAAH FGF2 FGFR1 FGFR2 FGFR3 FGFR4 FLT3 FLT4 FNTA FPR1 FRK FYN GABRA1 GABRG2 GBF1 GPBAR1 GPER1 GSK3B HDAC1 HDAC11 HDAC2 HDAC3 HDAC4 HDAC5 HDAC6 HDAC7 HDAC8 HDAC9 HIF1A HMGCR HRH1 HSP90AA1 HSP90AB1 HSPA1A HTR1A HTR1D HTR1E HTR1F HTR2A HTR2B HTR7 IDO1 IGF1R IKBKB IL12A IL1B IMPDH1 IMPDH2 INSR JAK1 JAK2 JAK3 JUN KCNN1 KCNN2 KCNN3 KDM4E KDR KIT LCK MAP2K1 MAP2K2 MAP2K7 MAP3K1 MAP3K2 MAPK1 MAPK11 MAPK14 MAPK3 MAPK8 MARK3 MDM2 MERTK MET MMP13 MMP9 MPL MTOR MYLK NAMPT NCOA1 NEK11 NOS2 NQO1 NQO2 NR1I2 NR3C1 NTRK1 OPRL1 OXCT1 PAK1 PAK4 PAK6 PARP1 PARP2 PDE4A PDGFRA PDGFRB PDK1 PDPK1 PIK3C3 PIK3CA PIK3CB PIK3CD PIK3CG PIM1 PKD2 PKN1 PLK1 PLK2 PLK3 PNP PPIA PPP3CA PREP PRKCD PRKCE PRKCG PRKCQ PRKDC PRKX PRMT1 PROZ PTGS1 PTGS2 PTK2 PTK2B RAF1 RELA RET RGS8 RIPK2 ROCK1 ROCK2 RORC ROS1 RPL11 RPL19 RPL23A RPL26L1 RPL3 RPL37 RPS6KA1 RPS6KA2 RPS6KA3 RPS6KA6 RPS6KB1 RRM1 RRM2 RSL24D1 RXRB SCD SCN10A SDHD SELP SERPINA6 SIRT1 SLC10A1 SLC16A1 SLC16A7 SLC2A1 SLC47A1 SLC6A5 SLC6A9 SLCO1B3 SMN1 SMO SPHK2 SRC STAT3 STK10 STK17A SV2A TEK TGFBR1 TNF TNK2 TNKS TNKS2 TOP1 TOP2A TOP2B TP53 TRPC1 TRPC4 TRPV2 TSPO TTK TUBA1A TUBA1B TUBA3C TUBA3E TUBB TUBB1 TUBB4A TUBB4B TUBD1 TUBE1 TUBG1 TXK TYK2 TYMS UBA3 UGCG VCP VDAC2 VDR WEE1 XDH XIAP XPO1

Column: 41467_2025_56827_MOESM6_ESM.xlsx-Figure_7-Unnamed_28
Genes (14): ABL1 AKT3 BCL2 BCL2L1 CHEK1 GPX1 HDAC3 HSP90AB1 JAK2 MAPK14 MAPK3 MDM2 PARP1 RPS6KA1

Column: 41467_2025_56827_MOESM6_ESM.xlsx-Figure_S6-Unnamed_8
Genes (666): ABL1 ABL2 ACKR3 ACTG1 ACVR1 ACVR1B ADHFE1 AFF4 AGO1 AJUBA AKT1 AKT2 AKT3 ALDH1L2 ALDH2 ALK ALOX12B AMER1 ANKRD11 APC APLNR AR ARAF ARHGAP35 ARHGEF12 ARHGEF28 ARID1A ARID1B ARID2 ARID3A ARID3B ARID4A ARID4B ARID5B ASXL1 ASXL2 ATF1 ATM ATP1A1 ATP6V1B2 ATR ATRIP ATRX ATXN2 ATXN7 AURKA AURKB AXIN1 AXIN2 AXL B2M BAALC BACH2 BAP1 BARD1 BBC3 BCL10 BCL11B BCL2 BCL2L11 BCL3 BCL6 BCL7A BCL9 BCOR BCORL1 BCR BLM BMPR1A BRAF BRCA1 BRCA2 BRD3 BRD4 BRIP1 BRSK1 BTG1 BTG2 BTK CACNA1D CAD CALR CANT1 CARD11 CASP8 CBFA2T3 CBFB CBL CCNB3 CCND1 CCND2 CCND3 CCNE1 CD19 CD274 CD276 CD28 CD58 CD74 CD79A CD79B CDC42 CDC73 CDH1 CDH11 CDH2 CDH4 CDK12 CDK4 CDK6 CDK8 CDKN1A CDKN1B CDKN2A CDKN2B CDKN2C CEBPA CHD2 CHD4 CHEK1 CHEK2 CHTF8 CIC CIITA CMTR2 COL1A1 COL2A1 CRBN CREB1 CREBBP CRKL CRLF2 CSF3R CTCF CTLA4 CTNNA1 CTNNB1 CTR9 CUL3 CUL4A CUX1 CXCR4 CYLD CYP19A1 CYSLTR2 DAXX DCUN1D1 DDR2 DDX3X DDX4 DDX41 DDX5 DEK DICER1 DIS3 DNM2 DNMT1 DNMT3A DNMT3B DOT1L DTX1 DUSP22 DUSP4 E2F3 ECSIT ECT2L EED EGFL7 EGFR EGR1 EIF2B1 EIF4A2 EIF4E ELF3 ELF4 ELK4 ELL ELN EP300 EP400 EPCAM EPHA3 EPHA7 EPHB1 EPHB4 EPOR ERBB2 ERBB3 ERBB4 ERC1 ERCC2 ERCC3 ERCC4 ERCC5 ERF ERG ERRFI1 ESCO2 ESR1 ETAA1 ETS1 ETV1 ETV4 ETV5 ETV6 EWSR1 EXT1 EZH1 EZH2 FANCA FANCC FANCD2 FANCE FANCF FANCG FANCL FANCM FAS FAT1 FBXO11 FBXW7 FES FGF10 FGF14 FGF19 FGF3 FGF4 FGF6 FGFR1 FGFR2 FGFR3 FGFR4 FH FHIT FLCN FLI1 FLT1 FLT3 FLT4 FOLH1 FOXA1 FOXF1 FOXL2 FOXN4 FOXO1 FOXP1 FSTL1 FUBP1 FURIN FUS FYN FZR1 GAB1 GAB2 GATA2 GATA3 GATA6 GLI1 GNA11 GNA12 GNA13 GNAQ GNAS GNB1 GPS2 GREM1 GRIN2A GSK3B GTF2I HDAC1 HDAC2 HDAC4 HDAC7 HGF HIF1A HIRA HLA-A HLA-B HLA-C HMGA2 HNF1A HOXB13 HRAS HSD17B2 HSD3B1 HSP90AA1 HTATIP2 ICOSLG ID1 ID3 IDH1 IDH2 IFNGR1 IGF1 IGF1R IGF2 IKBKE IKZF3 IL3 IL6ST IL7R ING1 INHA INHBA INPP4B INPPL1 INSR INTS6 IQGAP1 IRF1 IRF2 IRF4 IRF8 IRS1 IRS2 ITPKB JAK1 JAK2 JAK3 JARID2 JUN KAT7 KDM5A KDM5C KDM5D KDM6A KDR KEAP1 KIT KLF2 KLF3 KLF4 KLF5 KLHL6 KMT2A KMT2B KMT2C KMT2D KRAS KSR2 LATS1 LATS2 LCK LEF1 LGR5 LMO1 LMO2 LRP1B LRP5 LRP6 LTB LTK LYN LZTR1 MAD2L2 MAFB MAL2 MAP2K1 MAP2K2 MAP2K4 MAP3K1 MAP3K13 MAP3K14 MAP3K7 MAP4K4 MAPK1 MAPK3 MAX MBD4 MBD6 MCL1 MDM2 MDM4 MECOM MED12 MEF2B MEF2C MEF2D MEN1 MERTK MET MGA MGAM MITF MKI67 MLH1 MLH3 MLLT10 MLLT3 MOB3B MPL MSH2 MSH3 MSH6 MSI1 MSI2 MST1 MST1R MTAP MTOR MUTYH MYB MYBL1 MYC MYCL MYCN MYD88 MYH11 MYOD1 NADK NBN NCOA3 NCOR1 NCSTN NF1 NF2 NFE2 NFE2L2 NFKBIA NHERF1 NKX2-1 NKX3-1 NOTCH1 NOTCH2 NOTCH3 NOTCH4 NPM1 NR4A3 NRAS NRG1 NSD1 NT5C2 NTHL1 NTRK1 NTRK2 NTRK3 NUF2 NUP214 NUP98 ONECUT2 P2RY8 PAK1 PALB2 PARP1 PAX3 PAX5 PAX7 PAX8 PBRM1 PDCD1 PDCD1LG2 PDGFB PDGFRA PDGFRB PDK1 PDS5B PGBD5 PGR PHF19 PHF6 PHLPP1 PHLPP2 PHOX2B PIGA PIK3CA PIK3CB PIK3CD PIK3CG PIK3R1 PIK3R2 PIK3R3 PLCG1 PLCG2 PMS1 PMS2 POLD1 POLE POT1 POU3F2 POU3F4 PPARG PPM1D PPP2R1A PPP2R2A PPP6C PRDM1 PRKACA PRKCI PRPF8 PSMB2 PTCH1 PTEN PTPN1 PTPN11 PTPN13 PTPN14 PTPN2 PTPRD PTPRS PTPRT RAB35 RAC1 RAC2 RAD17 RAD21 RAD50 RAD51 RAD51B RAD51C RAD51D RAF1 RASA1 RB1 RBM10 RBM15 RECQL RECQL4 REL REST RET REV3L RHEB RHOA RICTOR RIT1 RNASEH2A RNASEH2B RNF43 ROBO1 ROS1 RPL5 RPS6KA4 RPS6KB2 RPTOR RRAGC RRAS RRAS2 RTEL1 RUNX1 RUNX1T1 RYBP SAMHD1 SCG5 SDHA SDHAF2 SDHC SDHD SERPINB3 SESN1 SESN2 SESN3 SET SETBP1 SETD1A SETD2 SETDB1 SETDB2 SF3B1 SF3B2 SFRP1 SFRP2 SGK1 SH2B3 SH2D1A SHOC2 SHQ1 SLFN11 SLX4 SMAD2 SMAD3 SMAD4 SMARCA2 SMARCA4 SMARCB1 SMARCE1 SMC1A SMC3 SMG1 SMO SMYD3 SOCS1 SOCS3 SOS1 SOX17 SOX2 SOX9 SP140 SPEN SPOP SPRED1 SPRTN SQSTM1 SRC SS18 STAG1 STAG2 STAT3 STAT5A STAT5B STAT6 STK11 SUFU SUZ12 SYK TAL1 TBL1XR1 TBX3 TCF3 TCF7L2 TCL1A TCL1B TERT TET1 TET2 TET3 TFE3 TGFBR1 TGFBR2 TLX1 TLX3 TMEM127 TNFAIP3 TNFRSF14 TOP1 TP53 TP53BP1 TP63 TRAF3 TRAF5 TRIB3 TRIM27 TRIP13 TSC1 TSC2 TSHR TYK2 U2AF1 UBE2A UBR5 USP8 VAV1 VAV2 VEGFA VHL WHR1 WIF1 WT1 WWP1 WWTR1 XIAP XPC XPO1 XRCC1 XRCC2 YAP1 YES1 YY1 ZBTB20 ZBTB7A ZFHX3 ZFP36L1 ZFP36L2 ZMYM3 ZNF217 ZNF750 ZNRF3
